Paper: PMC6713184
Gene lists read by software from the paper's tables and supplementary files (Rummagene). Names were converted to human gene symbols, whatever the organism studied; row order is not kept.

Column: TFSR_4_1616247.nxml--Gene
Caption: fibrofatty replacement [6]. A growing list of genes is now associated with this condition (**Table 1**)  Genetic background of arrhythmogenic cardiomyopathy including the probability of LV involvement. Modified from refs. [7] and [8] with permissionCDH2CTNNA3DESDSC2DSG2DSPFLNCJUPLMNAPKP2PLNSCN5ATGFβ3TMEM43TTN
Genes (14): LMNA, PLN, DSG2, TMEM43, DSC2, JUP, CDH2, PKP2, DSP, FLNC, TTN, DES, SCN5A, CTNNA3
